Paper: PMC9822106 (part 109 of 178)
Source: Rummagene, which extracts columns of genes from supplementary tables. Genes are given as human symbols even where the study used another organism, and not in the table's order.

Column: pcbi.1010761.s009.xlsx-Epi_GEMs-V3997
Genes (44): SZT2, BMP2K, PDE1B, SLC25A53, CD5, SNX13, C3orf62, RBBP5, TMEM170B, RASSF7, MIB1, KIAA1328, TULP4, LCN2, ACKR1, FMO5, WDR27, FBXW11, PRH1, LAMP5, ANKRD52, KRT80, KLHL25, GRAMD4, RFWD3, OGG1, LTB, DXO, SLC30A4, PECR, DICER1, KAT7, ULK3, TMEM255B, TMC5, C12orf76, TPCN2, LIM2, PPP1R3E, SIDT1, KANK3, ENDOV, CXXC1, WDSUB1

Column: pcbi.1010761.s009.xlsx-Epi_GEMs-V3998
Genes (45): RAB3GAP1, ZNF440, FAM167B, N4BP3, ANTXR2, LTBP4, NIPBL, LPAR2, HHEX, ZNF275, ABAT, GALNT7, PDS5B, SNAP47, HOOK3, KRT17, USF3, PRAM1, SMYD4, ARK2C, GPR68, SH2D3A, FUOM, SLC4A8, RAP1GDS1, ZNF398, TAF1, NLRX1, TMEM191B, MOB1B, CRADD, ACADSB, SIRAL2, ZNF615, ZNF554, HEATR1, RC3H2, PRKAA1, SSH1, PHF21A, BEND7, PRCP, ATF7IP2, WDR82, CHMP7

Column: pcbi.1010761.s009.xlsx-Epi_GEMs-V3999
Genes (44): SIDT2, F8A1, ARID4A, UMAD1, PXN, TRMT2B, GATA3, MR1, PDS5B, HIRA, MIGA2, CHST2, CLDN1, ACER3, ZMYM3, LASP1NB, XRRA1, NPIPB4, IGFBP4, PUS7L, PAN3, ARHGAP19, SESN2, AKR1C3, SC5D, CTBP2, ZNF800, P2RY11, PROX1, JMY, LRIG2, HMG20A, CCR5, DENND4A, FRAT1, LAT2, GPATCH1, NSUN6, KIAA0040, NNT, IGFBP6, GON4L, TMCC1, IL13RA2

Column: pcbi.1010761.s009.xlsx-Epi_GEMs-V4000
Genes (44): FAM117A, MGRN1, UCHL1, INHBA, DENND2C, SEPSECS, PPM1M, AKTIP, PGPEP1, DAPK2, DDX3Y, ATP8B2, ORMDL3, RECQL, PBX3, SPRY1, MAP1A, SFMBT2, SRPX, BEX2, PDE9A, EAF2, ZNF2, POLR2A, ALPK1, ARMH3, RXRB, RCHY1, VWF, SPOP, TTLL4, PDGFA, PLAAT2, CCN2, PGF, F8A3, NOP9, DNAJC13, VAMP1, VHL, MMP13, GPR35, VIPR1, N4BP1

Column: pcbi.1010761.s009.xlsx-Epi_GEMs-V4001
Genes (41): PRR5L, COL9A3, KRT5, DAAM1, ZNF397, ABHD15, PTBP2, TRIOBP, PPTC7, OTUD7B, SH2D1B, GATA3, ANKRD36, MIGA2, ANPEP, KDM4B, ZNF688, LMBRD2, ATAD2B, NUMA1, GABBR1, RCBTB2, SMCHD1, TYW5, R3HCC1L, IGFL2, TMSB15B, TGFBR1, CORO7, RLF, PCBP3, HPS1, MEF2A, TUBE1, RORA, SCAMP1, POU5F2, ZNF821, PDGFRL, EDN2, KLHL26

Column: pcbi.1010761.s009.xlsx-Epi_GEMs-V4002
Genes (46): CTHRC1, YY1AP1, IKZF2, CDK19, PDE7A, ISLR, RPA4, ACP3, CMC1, ZNF573, RPS6KA4, WDR89, LY6G5C, NAALADL1, TUBB4B, CXCL9, FST, PAPPA, SPOP, PM20D2, LTO1, HHEX, CYRIA, CFAP20, KMT2B, RUNX1, ZNF212, PPP1R3E, ACBD4, HPSE, KIAA0319L, CDK6, MALT1, ZNF319, ACSL6, SCGB3A1, POLD4, INAFM1, PPP3CB, MAP3K5, TTC33, ZFX, EPHX2, C2orf42, ARL8A, FRMD3

Column: pcbi.1010761.s009.xlsx-Epi_GEMs-V4003
Genes (43): HBA1, CREBZF, TAF1, SPAST, OSGIN2, PPFIA1, RAP2C, NKG7, LILRB3, PIEZO1, BCAS4, FMO4, MAP2K4, ZNF77, STK38L, RPS6KB1, TRAPPC14, VILL, RELCH, RRAS2, FRMD8, ACTA2, CHM, HEXD, STRADB, RASSF2, GPM6B, AP1M1, HAS1, HMGB2, EED, RAB30, BLTP3B, ELN, POGK, RNF135, HTT, LRRC58, TLR5, ALDOC, KCTD7, ZSCAN16, ASXL1

Column: pcbi.1010761.s009.xlsx-Epi_GEMs-V4004
Genes (45): P4HTM, GLMN, WDTC1, DUOXA2, FAM221A, ACSL6, UBE4A, CD52, FSAF1, ATAD2B, TOP2A, AKAP8, TXNRD1, FBXO34, SERPINB8, WASHC2C, GRAMD4, PCSK5, SYCE1L, TUBA1C, PLVAP, SEMA6A, HSPB8, TVP23C, SS18L1, NOTCH1, COL4A2, HIPK1, MXI1, CXCL16, PGGT1B, CTSO, DHX34, ERP27, NPIPB4, RNF122, PAXIP1, DCAF16, ZNF829, IER2, IPO8, SMAD1, PRCP, CIITA, TNPO3

Column: pcbi.1010761.s009.xlsx-Epi_GEMs-V4005
Genes (45): PPOX, CFB, TM4SF1, C2, CPD, PPP1R35, MEF2D, CMPK2, GTSF1, METTL3, NLRP3, ZNF665, DDIT3, TAF6L, ABHD14A, POMT1, TRAF3, CLDN5, ZMYND11, CCNY, PLAUR, ZNF76, KRT5, NGLY1, CENPM, UPK1B, STARD4, TRIM39, SLC25A45, SLC36A1, FAM53B, ZEB1, TLR6, NSF, PIP4P2, ERCC6, TNFRSF4, RDH11, SH3TC1, PGGHG, ACER3, CUL5, BTAF1, PARP10, TNRC6C

Column: pcbi.1010761.s009.xlsx-Epi_GEMs-V4006
Genes (44): CLSTN1, ZSWIM9, MTG1, PPP3CB, ABCA2, PHLDA1, AHNAK2, CNOT11, SSBP3, STX1A, STX3, CDH13, B3GNT5, FBXW7, SLC25A44, ZSCAN25, PCNX2, SLC25A45, DICER1, PDZK1IP1, NSF, FAS, PAXIP1, NUP107, ZNF280C, STAM, TCF7, SPOPL, GALT, NKAPD1, RELCH, VWF, CACNA2D4, ZDHHC6, ARMH1, C6orf136, LRRC27, ARL4C, FKBP4, PROK2, ATP13A2, ARRDC5, MYO1F, NUDT16

Column: pcbi.1010761.s009.xlsx-Epi_GEMs-V4007
Genes (42): ETV7, CDYL2, CREB3L2, TRIM66, CD93, GCH1, PCDH17, ZNF775, PLAGL2, ATXN7L2, WIPF3, NRP1, QRICH1, HDAC4, NEIL1, C1orf162, PECR, CUTC, SSX2IP, CCDC18, CLEC12A, SERPINB2, SHISA2, ZNF18, CXCL16, GON4L, DUOX1, LTA4H, TBC1D2B, KIF21A, WASHC1, BBS9, RNPC3, RAD9A, SLC30A4, HEATR3, CNR2, CCDC57, ZNF780A, PTPN12, CXCL2, BPGM

Column: pcbi.1010761.s009.xlsx-Epi_GEMs-V4008
Genes (42): SLC36A4, FIZ1, NTRK2, STK38L, TPD52, PDPN, RARA, HACD1, DENND2C, NFKBID, CALHM6, PRG4, NBPF12, DSP, RAB33A, IQCB1, LRRK2, MGST1, TDP1, CDKN2C, NUAK2, ABHD17A, ACSL1, SEC24B, MAFB, ANKRA2, MANBA, DCP1B, ATG14, PDLIM3, MICAL1, DIS3, LTB, MLKL, MPZ, ARMCX5, SLAMF7, ZNF787, PCLAF, MIDEAS, ADGRG1, CLASRP

Column: pcbi.1010761.s009.xlsx-Epi_GEMs-V4009
Genes (44): GDF15, CSF2RA, SNRNP48, ADAM17, ACSL6, ZNF200, N4BP3, AGO3, TRIM66, KMT2C, EMCN, ARL8B, TRPS1, FAM174B, IGHMBP2, TMCO6, ADA, RGCC, TGFBR3L, ADGRE1, HOXB4, TARS3, PLEKHF2, GCHFR, LGALS9B, EPS15L1, TBC1D2B, QTGAL, FGFBP2, EPS8, MCF2L2, CASD1, GTF2H2, CERT1, LHPP, E2F5, VPS45, SYP, IL17RA, PRRT2, VIPR1, TBCD, ETV2, AGMAT

Column: pcbi.1010761.s009.xlsx-Epi_GEMs-V4010
Genes (42): EDRF1, EDEM3, USPL1, KLRF1, ZC3H10, DDIT3, UBA1, UBE2G2, CCDC180, USP12, ZNF107, ZFX, AK9, POLR1F, RBM43, ELK4, BICD1, RTKN2, DLC1, NBEAL2, ARPIN, ZNF320, CHI3L1, MALL, ZNF461, PMCH, TBC1D15, MGA, ANKRD36, ZNF333, MED14, IL1A, SYS1, PPP1R3E, NOTCH1, ARSG, RPS6KA4, OSGIN2, SUZ12, TSGA10, TRANK1, BCO2

Column: pcbi.1010761.s009.xlsx-Epi_GEMs-V4011
Genes (44): SWAP70, PRRC2A, GLE1, TLR4, ARL5B, JSRP1, SMCR8, CDC42EP3, PTGES, NRAS, WNT10A, TEPSIN, FAM193B, SELENON, SYNM, MXD1, ICOSLG, MRTFB, BMF, TRUB1, HSPB8, C1S, HGSNAT, WDR44, ZNF600, HYAL2, HECA, ARHGEF37, H2AC8, NAMPT, ZNF280B, BMAL1, HEATR1, RGS5, GATAD2A, USP11, OASL, IRAK2, MIOS, ITGAM, MAST3, CACNB1, KLF4, SOD2

Column: pcbi.1010761.s009.xlsx-Epi_GEMs-V4012
Genes (43): SAA1, MKI67, SAMD9L, MBOAT7, PDK3, NMT2, STRN, PPM1N, MGLL, KIR2DL1, SGK3, TRMT2B, H2AC25, RAP1GDS1, ZNF407, NXPH4, IKZF3, IFRD1, C12orf76, AMN1, TUBB, KLHL12, PLXND1, FBRSL1, ZNF267, FAS, GPR82, HOXB4, XPC, UNK, EBF1, PCOLCE, LAMP3, EEIG1, USE1, TNKS, PPP6R2, ITGB4, TM4SF18, GK, ENTPD4, GAN, MEPCE

Column: pcbi.1010761.s009.xlsx-Epi_GEMs-V4013
Genes (43): ZSWIM6, TASOR2, ANKS1B, OXSR1, NPEPL1, MEX3C, ACAD8, EAF2, VCPKMT, VPS13B, MBTD1, KRT86, ITGB2, LRRC75A, CCP110, SESN1, BRSK1, CHST2, ZNF799, BAZ2B, LRRC58, SNED1, INPP4A, UNC119, TCEANC2, ARK2N, TMEM107, USP28, ZNF124, POLRMT, H2AC20, HTT, CHKB, ASB1, CCL4, IGFBP2, IGFLR1, KBTBD3, RASSF3, IRF7, NBAS, ZBTB39, CAMKK2

Column: pcbi.1010761.s009.xlsx-Epi_GEMs-V4014
Genes (47): GJA4, IRAK2, AGAP4, BTLA, MYO6, CLIC3, LRP3, TFPI2, EPM2AIP1, SYS1, SESTD1, ZNF836, ZNF302, ZFC3H1, SETD7, LMCD1, GPATCH1, EML2, HBA1, LPCAT4, QRICH1, CMKLR1, MRPS24, ATP11A, TRIM35, PATL2, RAB31, ZNF687, CYP4V2, KIF21B, ZNF552, MAPRE2, HPS3, POC1B, PHC1, LYL1, MAGEE1, ATXN7, CDK11B, KRT5, CA11, STXBP5, ETV2, STC2, ADGRG1, CUL5, TMEM86B

Column: pcbi.1010761.s009.xlsx-Epi_GEMs-V4015
Genes (44): GPCPD1, VPS11, ZSCAN18, MAP3K12, PRMT9, AGAP2, CREBBP, ATP2B1, NLRP1, AXL, SIGLEC10, ZNF787, TMUB2, FBXL3, MAPKAPK2, KAT8, ZNF266, DMTF1, C18orf32, JAZF1, FBLN1, CLCN7, ERO1A, PDGFD, C1orf162, CHRNE, APOD, DCAF8, IER2, IL7R, ZNF28, AMT, THBS1, FBXO33, SDR16C5, OSGEPL1, ZCCHC2, C12orf75, RETREG3, NR2F1, SFI1, ZSCAN9, ZNF569, DNAJC10

Column: pcbi.1010761.s009.xlsx-Epi_GEMs-V4016
Genes (43): DLG4, CENPT, CYP27A1, AGA, CD70, EOMES, PTPRN2, UCN, ATOSA, BATF, NPL, CTSV, CHD8, USP51, TREM2, TIMP3, BTG2, AQP9, FBLN1, YBEY, LRBA, MAML2, ASRGL1, PLEKHM1, RRAGD, KCNMB3, IQCB1, CD27, PI4KB, EPG5, SMAD3, TTN, RNF14, S1PR2, SPINK5, MTERF1, SYNE2, TXNRD1, ADAMTS6, AGAP2, BRAF, ENGASE, IGF2

Column: pcbi.1010761.s009.xlsx-Epi_GEMs-V4017
Genes (42): TMT1A, ASGR1, IL6ST, NR4A1, CCDC184, C17orf67, DERL3, SEMA3B, TUBGCP6, LRRC14, IFI27, SGMS2, APH1B, RPS27, RGS3, NLK, CTSV, TRIM59, IGIP, SLF1, XPNPEP3, LDLRAP1, GJA4, GPC3, EXOC2, AZI2, SLC35A3, UVRAG, SATB1, SNCG, ZBED2, AASDH, ARMH1, TSHZ3, ZNF276, OTUD1, ELK4, MRPS24, TTBK2, EPHA2, SLC16A7, DENND4C

Column: pcbi.1010761.s009.xlsx-Epi_GEMs-V4018
Genes (43): SERINC2, PTP4A3, NMT2, NBPF20, ZNF419, LAMB1, ARHGAP1, PRR5L, EMSY, BNIP3, FLVCR1, GAB2, ZNF107, UGDH, PRDM1, CPQ, ABHD14A, MUC4, RAB11FIP2, ARSG, SLFN11, PCGF3, TRIB2, LIMD1, ANKRD28, ARAP2, TAGAP, RPL3, ACSL1, FCMR, DEPP1, CCP110, TENT4A, AOAH, NEMP2, PRKAR2B, SYNGAP1, ZNF468, ZNF316, ZKSCAN3, CLDN15, PDK3, FES

Column: pcbi.1010761.s009.xlsx-Epi_GEMs-V4019
Genes (45): MAN1C1, DCAF1, RBM27, NAGA, RAPGEF6, TRPV2, BORCS6, STAT5B, EMILIN1, ABR, SETD1A, KLHL28, POLG2, IQCN, NRGN, UXS1, NUDT19, TTC13, PER1, TADA2B, ELL2, GAB2, ZNG1B, CXXC1, FASTKD5, FBN2, LIPT2, PBRM1, MICU2, CAMK2G, ZNF577, GBA2, XPO1, ZNF148, TBC1D19, AP5B1, MAN2B2, SLC25A36, STAM, SRBD1, SERPINE2, TIRAP, CALCOCO1, NCALD, KRT80

Column: pcbi.1010761.s009.xlsx-Epi_GEMs-V4020
Genes (43): STEAP1, FHL1, NHERF2, USF1, CHKB, ZNF107, APBB3, SMIM1, TSC2, LRRC27, USP11, TMEM192, PATL1, PRAM1, HFE, LDLR, CRTC1, EPG5, ARAP1, TYW1B, ZSWIM8, RPL7, POM121C, NPL, DUSP1, MEF2C, GGT5, E2F5, MTA2, MAPDA, ARID1B, DUS2, ICAM1, MEMO1, NTS, EIF4E3, STK11, ZNF101, CTSO, MEST, ZNF548, FGFBP2, ADAT1

Column: pcbi.1010761.s009.xlsx-Epi_GEMs-V4021
Genes (43): SPRR2B, FGFBP3, ABHD13, ZNF84, SOAT1, METTL16, DGKQ, SORL1, ZNF585A, RNF169, OPN3, SRGAP2B, ARK2N, LBH, RFXAP, MTREX, THAP7, NACA2, LRCH3, COX18, MYL2, TNRC6A, FLOT2, AP3M1, TMEM131L, NBR1, ZSWIM4, CKAP4, H4C8, SULF1, NFE2L3, TTC16, PACS1, UBR2, L3MBTL4, DHX37, TMEM245, CSF2, MICB, FOXJ3, PDPN, LOXL1, ATG16L1

Column: pcbi.1010761.s009.xlsx-Epi_GEMs-V4022
Genes (45): PXK, KIAA0513, RNF14, ACSF3, SPATA20, DOK3, AGPAT3, LCORL, IGIP, ZNF92, CCNB2, PHKG1, IDO1, MAGT1, GON4L, AP3S2, LAMC2, TM7SF2, SNX22, OSM, GABPA, ZFYVE16, RRP12, ZFHX3, CXCR6, GPRIN3, TCIM, IL17RA, PPM1K, MRPL53, NDOR1, HEY1, PATZ1, IKZF5, MNMIP1, MPRIP, DCAKD, MMEL1, DOT1L, CD34, FEM1A, DFFB, LRRC37B, TEPSIN, STAMBPL1

Column: pcbi.1010761.s009.xlsx-Epi_GEMs-V4023
Genes (40): RBP1, SFR1, RALGAPA2, KRT81, MITF, ZNF540, KBTBD2, POMC, ADAM17, CNTNAP3B, HSPBAP1, GNA15, YPEL2, STXBP5, STX1A, ANKRD28, ACSS1, CTSZ, BANP, NRDE2, SETDB1, PXK, EP300, GZMK, TCOF1, VPS13D, PELI2, HDAC7, ERMP1, LRP2BP, HDDC3, FOXP4, UNKL, FBXO34, INTS4, LYL1, PASK, BCL6, ATG9B, TLR7

Column: pcbi.1010761.s009.xlsx-Epi_GEMs-V4024
Genes (39): ANKRD37, THAP7, LRRC32, SLC37A3, INTS6L, PLAG1, RNPC3, PCDH12, TGFBRAP1, ZNF142, H4C5, SUPT3H, GPRIN3, ARL5B, CNNM2, P2RX7, SHROOM1, LRRC58, LTB4R, DDHD1, LRP3, MAPDA, KLF11, ADAT2, PEX6, ZC3H18, SAXO6, TNRC6C, SCAMP4, KIAA0513, TAF1C, AIF1, FUT8, DGKA, TRIM58, RIPOR2, RB1, EPM2AIP1, RIPK2

Column: pcbi.1010761.s009.xlsx-Epi_GEMs-V4025
Genes (43): GMFB, TSPAN5, RFXAP, SF3B3, HDAC10, FLT4, GAPT, MLLT10, NOMO1, CD70, AKNA, CRTC3, LY6G5C, NUP50, ADM, SCN9A, LENG8, SLC7A7, VTI1A, GCNT4, MLXIP, SLC7A5, SERPINB9, SELENOO, ARRDC2, ZNF775, WDR54, MMP14, PROSER1, MAN2A1, APOBEC3C, SMCR8, ZNF248, ALG12, PDPN, NID1, RASSF6, MNT, AGO2, XAB2, SMC1A, GPALPP1, DGKA

Column: pcbi.1010761.s009.xlsx-Epi_GEMs-V4026
Genes (43): ZNF414, IL33R, ZNF234, EAF2, CHRNB1, WASHC4, MIGA2, NIN, TNRC6C, ZNF865, SELE, KIAA2013, ZBTB14, APOBEC3G, UBR5, MAP4K2, GDPGP1, GLE1, NUFIP2, PLEKHN1, ESCO1, RANBP6, ALDH1A1, RNF14, DUSP16, TRIM21, HPS3, DDHD1, ADGRE2, LRRC32, MMP10, DGLUCY, ASB2, CAMK2G, GRHL1, MRNIP, OGT, PCID2, GABPA, IGFBP5, PECAM1, HELQ, FAM110A

Column: pcbi.1010761.s009.xlsx-Epi_GEMs-V4027
Genes (43): CTDP1, PTGS1, DHX38, CCL28, CHD7, NGDN, ADAMTS9, ATG9A, CRKL, ZSCAN9, LARP4B, RANBP9, ZNF37A, CDC20, RNF6, CDK5R1, GPR132, COL6A2, THRA, PGAP1, ERGIC1, POU2F2, SECTM1, SLC39A10, PRKCD, MMP2, ZNF626, CDK5RAP1, CX3CR1, CD2, BKGD, CEPT1, ZNF461, PRMT7, PLA2G6, MPEG1, POLD4, ANKRD17, EXOG, CD200, PI16, OGT, RPAP1

Column: pcbi.1010761.s009.xlsx-Epi_GEMs-V4028
Genes (41): KAT2B, FTH1, PABIR3, LTN1, YBEY, ANKRD36C, TBC1D9, DSTYK, PPOX, LAPTM4A, SLC2A11, MDM2, NCOA1, GPCPD1, PSD4, RLN2, VPS9D1, PHLDA1, RXRA, S100B, RBMXL1, ZBED5, CFH, FABP5, MMP3, KICS2, TMEM107, CNTRL, PPP1R3E, MAFF, SBF1, ATXN1L, STC2, UNKL, ZNF800, RPRD1A, GNG7, GMCL1, PPP1R16B, TRIM8, TVP23C

Column: pcbi.1010761.s009.xlsx-Epi_GEMs-V4029
Genes (43): DZIP3, RND1, CIART, LY6G5C, TMEM204, TXNIP, ZNF83, AGER, BCKDHA, PALMD, IDE, FRAT1, GOLGA8A, STX3, CYP4V2, RBM41, ALG11, RASD1, NFKBID, SEPSECS, PLCL2, S100P, RARA, NFIL3, ULK3, PTAR1, IRF2BP2, DUSP28, PRDM15, MIIP, SLC25A44, LRP1, GMFB, ZNF181, TMEM182, PCGF3, SGTB, MCM9, MAFF, ZNF526, APLNR, CEBPA, PEX26

Column: pcbi.1010761.s009.xlsx-Epi_GEMs-V4030
Genes (45): ZNF276, NFIL3, RASD1, PRR12, FUT4, TK1, ZNF583, NPDC1, ZXDC, NPAT, BCO2, KLHL15, BRPF3, ZNF675, NBPF20, S100A4, SAMD4B, ASAP1, JAML, HSPA1B, CCL3L3, SH2D1B, PHF3, LRRC37B, CCDC9, SP1, LPCAT2, MBD6, SMURF2, ZFP90, KIR2DL3, AMY2B, YJU2B, PITPNM1, TTC32, TRAF3, TBC1D25, TLE4, LYPLAL1, LILRB3, C1orf54, CLDN5, TTC21B, HOXB3, TTC21A

Column: pcbi.1010761.s009.xlsx-Epi_GEMs-V4031
Genes (44): SMARCC2, TRRAP, MAN2B2, SPATA13, ZNF394, C5orf63, PATL1, PDK4, HEXD, MYLIP, CEP135, NCF4, GGA2, PRKCQ, ACP6, PLCE1, FSAF1, MMD, ZNF74, MILR1, ARID3B, HEATR3, PANK4, VWF, TBPL1, GPHRB, JUN, BTK, ARMH3, AGAP2, VEGFA, CST3, U2AF1, CYP2R1, BAHD1, NDE1, ST3GAL1, PLXDC1, MANBA, LRRC8C, MAP3K12, ADA, BLOC1S3, KRT6C

Column: pcbi.1010761.s009.xlsx-Epi_GEMs-V4032
Genes (44): ZNF169, PLAG1, ANAPC1, NLRX1, PRKCA, GNLY, SGMS2, HES1, AZI2, CDC42EP4, CCDC91, LAMA4, CCDC50, YPEL1, RFX1, PLPP5, FBXO34, SAMD9L, TBC1D19, AMTN, LAMB3, ZNF510, ZFC3H1, SEMA4F, ANO6, NUDT19, IKBKB, ZBTB7B, QRSL1, DGKE, RIN2, NUP210, MFSD8, ITGA9, FABP4, MZB1, ATP11B, NT5C2, TOP2A, ADNP, RBL1, SRGAP3, PAX5, CD79A

Column: pcbi.1010761.s009.xlsx-Epi_GEMs-V4033
Genes (44): TRAPPC9, KRT81, LY75, TIMD4, DENND6A, FUCA1, NBPF12, SMYD4, NPL, DUOX2, SLC39A10, ZNF841, DLL4, FCHO1, HUS1, ZNF592, UTS2, ATP10D, DNAH1, UBASH3A, HIVEP2, TIMP2, UVRAG, TTLL4, OSBPL5, MSH3, TPRG1, PDGFA, ANO9, C5orf22, BHLHE40, ZNF564, IER3, TNFRSF4, KLRF1, MEF2D, ZNF273, GMCL1, CA11, SETD2, DNAJC10, SMKR1, DAB2, PLCXD1

Column: pcbi.1010761.s009.xlsx-Epi_GEMs-V4034
Genes (42): CNPPD1, RAB3D, SESN2, LMTK1, E2F3, ADAM28, LIMA1, NT5C2, HVCN1, RHOU, PDK1, ENPP2, GDF11, MEOX1, MRPS24, PROB1, TECPR1, FCHSD2, NXPE3, GSTA1, RARRES1, GFOD1, ALG13, GON4L, PPP1R9B, SAMTOR, RUNX1, HEXD, PBX4, CLASP2, NAPEPLD, ZBTB32, FBP1, ZNF8, ISG15, TYMS, KIF19, THEMIS, PPIF, PIK3R1, CEP128, ZNF14

Column: pcbi.1010761.s009.xlsx-Epi_GEMs-V4035
Genes (46): CCDC57, RAB4B, PPP1R10, USP38, ST8SIA1, ULK2, ACOT7, NBPF9, ATG2B, MYLK, HBEGF, KLRG1, SERPINE2, EMILIN2, ZSWIM1, NUPR1, TSC2, GAK, FTH1, SEMA7A, PDE3B, FUCA1, ZNF880, AREL1, IER3, DIPK2B, CRTC1, SOS2, SYNE3, CREB1, LPAR2, DENND1C, ZNF564, GOLGA8B, PHF7, KIAA1328, CD96, ZBTB14, HCFC2, KDM2B, TBC1D31, TPCN1, ZNF248, BANK1, TINAGL1, ZNF461

Column: pcbi.1010761.s009.xlsx-Epi_GEMs-V4036
Genes (44): N4BP3, SLC25A38, CD79A, CCDC144A, ZNF493, CSAD, EIF4E3, IKZF5, DNMT3A, FGF7, CTDSPL2, KLHDC10, NEIL1, DMTF1, LGALS3BP, NEK5, NEK9, KLHL26, TBC1D15, POGLUT1, MTG1, POC5, SRRT, DPP8, SIPA1L3, RSAD1, H1-3, APOBEC3G, SETDB2, WDR76, NDE1, COL1A2, ZNF282, ACKR3, NBPF9, MIEF1, CCDC136, NR3C1, SEMA7A, APOLD1, IRGQ, MYEF2, SLC38A9, HDAC10

Column: pcbi.1010761.s009.xlsx-Epi_GEMs-V4037
Genes (43): MMP7, TIMD4, SEC31B, TRAF5, STX11, ATP11B, MED15, FN1, YBEY, ZNF222, PI3, S1PR1, DNHD1, GPR171, CYSRT1, IL24, SMPDL3A, PTPRO, RPTOR, TAFA2, CYP27A1, CLSTN1, PRMT9, PLBD1, RANGRF, IGFBP7, CHD8, AGGF1, LRCH3, CDKN3, TRIM11, GPR34, AGTPBP1, SP140L, MCPH1, GPM6B, KDM7A, USE1, HAUS2, SERINC5, PUS10, MGP, LY6K

Column: pcbi.1010761.s009.xlsx-Epi_GEMs-V4038
Genes (46): GPR171, TMTC2, FOXK2, MNT, NIPAL3, TRIM11, SPIDR, VWA5A, FBLN2, NPTN, SPRTN, SNTB2, PURA, CAAP1, ESAM, POU2F2, USP35, PLPP3, NOP9, C5AR1, RBM27, TMEM88, NPEPL1, NRP1, GDPGP1, SYNC, DDX60, ITGA2, ABCA5, ST6GALNAC6, ZDHHC6, NPLOC4, PIK3CD, PUS10, POLL, LYNX1, SERP2, DUSP28, PXN, ERAP1, SORT1, KLHL27, CYSLTR1, ETFBKMT, PMAIP1, ZNF384

Column: pcbi.1010761.s009.xlsx-Epi_GEMs-V4039
Genes (42): KRTDAP, JAK2, CES4A, PADI2, ID3, PITPNC1, TET2, TINAGL1, EPB41, LGALS9B, ZNF524, ZNF644, SPARCL1, ACSF3, CNNM3, DGKD, CHD1L, CA5B, ZBTB44, GJA1, SOAT1, ARHGAP25, BMP2K, LYPLAL1, XIAP, ZNF419, GALK2, FN1, SPARC, CACNA2D4, TNRC18, SLC16A6, ARRDC3, WNT10A, PHLDB3, ZBTB1, PRR4, SIRPA, XPA, ULK4, TLR6, PECAM1

Column: pcbi.1010761.s009.xlsx-Epi_GEMs-V4040
Genes (45): CALHM2, NIBAN1, SLC31A2, NFKBIB, DSP, ARL17B, VILL, PDP2, C3orf38, CCDC32, BRICD5, VPS33B, ZBTB49, U2AF1L4, STX11, PPP1R3F, PLAG1, SMG6, URI1, USP24, KIAA0232, ZBTB35, SLC36A4, ZNF780A, SNCA, PRPS1, DDX39B, DRAM1, HTRA3, CYP3A5, ZNF628, TRAPPC10, UBE4A, DEGS2, FAM76B, OXNAD1, NUDT17, TTC38, LIMD1, ZNF440, SYNJ2BP, CIART, AP4S1, TAFA2, RSAD1

Column: pcbi.1010761.s009.xlsx-Epi_GEMs-V4041
Genes (46): MAML1, ZSWIM4, TSLIG3B, PROCA1, KCNK5, JSRP1, FAM167B, TMC5, ZXDC, LEPR, RXRB, HAVCR2, RIF1, C5AR1, SCML4, CYP2R1, C1orf162, FICD, VPS18, NGDN, PPP3CB, ZNF319, BDP1, CUL2, SFXN3, USP33, ECD, TRIM41, FBXL3, CXCL5, S100A13, ZMYM6, TENT4A, CSF2, DLL4, NR4A1, CD300A, CEBPD, HACE1, MAP3K3, COP1, TMCO6, ERCC6L2, CKB, ATP11B, NRP2

Column: pcbi.1010761.s009.xlsx-Epi_GEMs-V4042
Genes (45): MCM5, MICAL1, SNIP1, BRAF, INTS8, SAXO6, AGR2, KCNK12, RADX, DENND5A, SPEN, MYCT1, P4HTM, NOMO3, PIK3R3, ELF3, FCGR2B, TUBGCP5, ABCD4, ULK2, DAGLB, MYL1, SEL1L3, RHOB, MAGEH1, FIBIN, KLHL24, ZNF783, NR2C1, INPP5A, GDPGP1, ZCCHC18, TNFSF15, SLFN13, HERC4, MRPL38, BLTP2, ZNF784, SH2B2, CSF3R, CCL5, OAS1, SOCS7, C12orf76, KIR3DL1

Column: pcbi.1010761.s009.xlsx-Epi_GEMs-V4043
Genes (46): MED17, LZTR1, GRAMD4, NAALADL1, SLC2A4RG, ASCC3, MBD6, LRRC37B, EBF1, TOB2, EMP1, FCMR, BDKRB2, PPM1N, ATE1, NPPC, DCAF16, DSP, CAMKK2, RARRES2, CDH23, YPEL1, RIN3, REL, C2CD4B, ZBTB11, DNASE1, TPM2, TRPM7, GMIP, CKAP2, GBP5, RNGTT, ZNF567, ZNF431, CLASP2, HCFC2, POLG2, CLASP1, PCMTD2, MIIP, GREM1, EPS8L1, CD86, UBOX5, SPSB2

Column: pcbi.1010761.s009.xlsx-Epi_GEMs-V4044
Genes (39): TACC3, SYNPO2, LGALS8, ATXN7L1, MANBA, RREB1, TNFRSF1B, NBAS, ASB8, NTHL1, PCOLCE2, RAPGEF1, HSPG2, CCDC57, CD5, PLEKHH2, PATL2, APOOL, FSAF1, TRIB1, DCAKD, ANKRD36, TAF1C, ZNF384, NAB1, KLC1, SLC45A3, RBL1, GOLPH3, FUOM, NAA16, CHN2, SPRR2G, ODAD3, IL23A, LIG4, SPSB2, DAGLB, CHUK

Column: pcbi.1010761.s009.xlsx-Epi_GEMs-V4045
Genes (44): TMEM100, HELB, PGD, NCKAP5L, PRR4, CA11, UBE2W, TNIP3, SMIM43, RNASE2, NXF1, NUAK2, LAMP5, GAS7, DPY19L3, DCP2, ZXDA, LGR6, RBM47, RBM12B, ZNF615, RBM34, CCDC32, LTO1, EPHB6, MAPK11, AVL9, LRRC58, BRICD5, ANKH, SOCS5, TRIM66, PXN, CLN3, SGPP1, AGAP2, HIRA, B3GNT5, ZNF273, TSPYL2, ZNF570, SLC12A6, DBF4B, MORC3

Column: pcbi.1010761.s009.xlsx-Epi_GEMs-V4046
Genes (43): PRKCB, KLHL3, CEACAM1, TAB3, PLEKHG2, C1QTNF3, CCR6, DENND4A, MYL5, CTSS, BAZ2B, TOP3A, ID4, MTSS1, PPP1R3B, CGAS, SEMA3A, PDE7A, SP1, POMC, RNF39, TRIM11, TMF1, KMT5C, ZNF595, MLLT10, SPOPL, ASPN, ZNF44, MMP25, UBN2, TCHP, WASHC2C, GZMB, CD80, P4HA2, KCTD21, STX16, CTSW, CCDC32, MTHFSD, IKZF4, AGAP4

Column: pcbi.1010761.s009.xlsx-Epi_GEMs-V4047
Genes (40): MBD2, DOT1L, TOP3A, SCAF4, ZNF169, NAF1, EGFL6, POGK, FMO5, KSR1, WDSUB1, TSPAN5, TCEANC2, TMEM135, SAP30, CCNB2, ZNF740, S100Z, PBX2, PSAP, SCAI, WASHC1, RND3, CYB5D2, CP, IPO8, RALGAPA1, SNX30, BCAS3, SIPA1L3, SLC25A24, SLC8A1, CNKSR3, SEZ6, MCM3, CDC42EP3, TTC38, TBC1D9, TPK1, RPL3

Column: pcbi.1010761.s009.xlsx-Epi_GEMs-V4048
Genes (42): AK9, NUP43, PAPPA, TGFBR3L, CA5B, ARID1A, CRTC2, ZNF224, ACOT4, CNEP1R1, ZNFX1, B3GAT1, TBC1D15, ABHD15, SCN1B, LYRM9, ZMYND11, ASS1, TNFRSF10A, SNCA, HMGCR, WDR27, IGFL2, CDYL2, MTMR6, SOX9, TBCCD1, PTCH2, C18orf32, TBX1, TUBB2A, PRKAR2A, CD59, MAN2C1, SERPINE2, NOSTRIN, FEM1A, RAD1, FAM13A, PLEK, ARIH1, ACP6

Column: pcbi.1010761.s009.xlsx-Epi_GEMs-V4049
Genes (45): PLCL1, FCGR2B, S100P, FAM228B, MR1, KCNMA1, RUNX3, PPP6R3, ANKRD42, GABARAP, ITGA10, ALG6, NEU1, OSTM1, SLC25A44, ZNF585B, AP4E1, PARD6A, AEBP2, ZNF587, VNN1, ASB1, MED29, HDAC10, MMP14, OSBPL5, RUNDC1, LENG8, HERC2, MDK, FOXO4, IL36G, DLC1, GSK3B, FSAF1, EREG, LPGAT1, DRC8, COL9A3, TAF13, RANBP2, HEMK1, PCID2, STK24, SGSH

Column: pcbi.1010761.s009.xlsx-Epi_GEMs-V4050
Genes (45): SIDT1, SMG7, PGF, LIMK1, RBM12B, ZNF506, MAFK, ZDHHC7, ZNF217, SPINK2, NSF, ZNF395, GSR, SOD2, AQP1, NBPF10, CUL2, ADAMTS4, CERK, MS4A6A, SLC35E1, GXYLT1, UAP1, DCP2, ARL17B, RB1, ADTRP, APOL1, FRMD3, CLDN1, CP, MR1, KIN, BAG5, SELE, HAUS2, MBOAT1, OTUD5, MTMR1, ZFPM1, PCNX4, ADH7, SUPT20H, ZNF410, PDS5A

Column: pcbi.1010761.s009.xlsx-Epi_GEMs-V4051
Genes (42): ARAP1, OSGEPL1, SH2D2A, TP53INP2, TMEM106B, PLA2G2A, SCG5, CDKN2AIP, MBD3, FRMD3, MYCL, JAKMIP1, KLHDC1, USP28, KIF20B, ATP1B1, KLF11, PILRA, TNKS2, ZNF7, C5orf22, ATP1B3, FGFBP2, PARP10, TRIM14, EXOG, XBP1, ABCC1, SAA2, CACNA2D3, LAMB3, C17orf67, GPS2, SLC24A4, SH3BP2, ZC3H18, LMCD1, AOC1, THBD, ENPP2, TMEM182, PMEPA1

Column: pcbi.1010761.s009.xlsx-Epi_GEMs-V4052
Genes (46): CRIM1, ATF5, SLC9A6, PREPL, GNL3L, PATJ, USF3, ANO9, GBP5, PCDH12, RORA, CARS2, SLC7A6OS, AGFG2, LYL1, APOC1, NDOR1, H4C3, SLC43A1, GMEB1, CXCL10, KLF9, NFATC2, TNFSF12, ARIH2, ZBTB7B, NUMA1, TYROBP, SRGAP2B, CYRIA, USP20, GPR155, GTF2IRD2B, DTNBP1, ZNF362, TUBB4B, COG1, CCRL2, MAD2L1, CHRNE, GRB10, SMG6, C2orf68, FCGBP, FUT8, AGMAT

Column: pcbi.1010761.s009.xlsx-Epi_GEMs-V4053
Genes (44): CCDC18, CLEC4A, SDCBP2, CLEC16A, SNX10, ZNF668, SNIP1, MRPL10, ACTC1, GMIP, COL5A1, ZC3H18, TGFBR3, TCIM, TSC22D2, RESF1, UVSSA, RUNDC1, TRAPPC8, TAGLN, VAV3, OBI1, ING5, FBXL17, ACTN1, ADAM17, PTER, TTF1, CCDC91, VCPIP1, EIF5A2, ASPN, PTCH2, CDH6, MPHOSPH9, POLR2M, GADD45G, LIMD1, ANGPTL4, LRRC28, GATAD2A, LRG1, NBPF11, TRIM33

Column: pcbi.1010761.s009.xlsx-Epi_GEMs-V4054
Genes (43): WDR7, MIA3, TFPI, DNAAF2, RGS5, ABCD4, KLHL28, LAMA4, VPS53, CXorf38, ZNF766, SESN2, NEK8, RRAGD, IL11, ZNF317, LCORL, HERC6, KANSL2, LACTB, ZNF324, KRT81, MTHFSD, ALOX5AP, AGK, JAK2, PARP12, CHRNE, HUS1B, C3, CIITA, IGIP, RFWD3, RPGR, CGAS, ELMOD3, SYNPO, ZNF274, HEATR3, TOR1AIP2, ZBTB48, FBXW8, RC3H1

Column: pcbi.1010761.s009.xlsx-Epi_GEMs-V4055
Genes (43): MXRA5, GNB5, BTBD7, PLIN2, TBC1D15, GSPT2, ZNF236, SUSD6, SLC15A4, ID3, KLHL6, GDPD5, SOD3, LSM14B, KRIT1, SNX13, EMILIN1, SPATA20, MAFK, CHI3L1, DNAJC13, RGP1, SERINC5, TMEM63A, DUSP18, MIA3, EFHC1, ATG16L2, ARHGEF15, LPAR2, NBPF12, GPR82, PRRX1, CYP4V2, ORC2, MRE11, SPOCK2, KLHDC7B, DUOX1, POGK, CARD11, CCDC50, AKR1C1

Column: pcbi.1010761.s009.xlsx-Epi_GEMs-V4056
Genes (45): RBM41, SLC35E2B, ATG16L2, CRTC1, BLNK, UPP1, ST6GALNAC6, SLC16A4, LGALS8, DTX3, ZNF677, MTO1, ZNF41, ZNF792, PRKACA, MBD5, MSLN, SBK1, PTTG1, NFATC2, SAP30, UVSSA, CSKMT, MYO1F, JARID2, BORCS5, ABRAXAS1, GAPVD1, SLC16A13, NAA30, RAD51B, KLHL24, POLR2J2, SLC2A1, NDOR1, C1orf174, EXOC3, ASB8, GCA, CPD, LIN37, OGG1, TMC5, IKZF5, ASTE1

Column: pcbi.1010761.s009.xlsx-Epi_GEMs-V4057
Genes (47): LTC4S, FRAT2, BTN2A1, PPIP5K2, DRAXIN, YPEL2, NRP1, ZMYND8, FIZ1, QTMAN, DENND1A, SYT11, FAM13B, DHX37, CENPF, RNPC3, KLF9, MBD6, SPRR2B, SLC33A1, QSOX1, STAM, PRKAR2B, CPVL, PRSS8, TRIM73, HS3ST1, SMIM8, YTHDC2, TAS2R4, KYAT1, TMOD2, CXCL11, CRLF3, ASAP1, IRF8, DENND11, CSAD, GOLGA4, TRERF1, CX3CR1, VIRMA, IFI30, TNFRSF21, TMPRSS11A, SLC38A10, SLF1

Column: pcbi.1010761.s009.xlsx-Epi_GEMs-V4058
Genes (47): SEPSECS, CEP290, ETV6, ZNF224, SLC40A1, FNIP2, ZBTB34, CENPV, SFR1, ERMAP, NCK2, PTGS2, GKAP1, GCHFR, AKR1C3, PAQR7, CSGALNACT1, CCDC50, EFR3A, ACE, SMARCD3, KYNU, SNAPC1, CCDC71L, JAG2, MT1M, OLFM2, NCALD, UTY, ATG7, UBR4, KREMEN2, CPPED1, MED23, STK36, C1orf174, FCGR1A, ZNF516, IP6K1, PELI2, ZNF836, NREP, SLCO2B1, ZNF12, RPS6KA5, SLC35A3, INPP5K

Column: pcbi.1010761.s009.xlsx-Epi_GEMs-V4059
Genes (41): TRAPPC9, PDE4D, CCDC30, MESP1, STARD3, OSTM1, ANKZF1, TXN, SKIC3, USP7, TRIM14, GARRE1, PSAP, ZNF251, USP51, SRGAP2, MXI1, CXADR, SCAPER, TRIM73, L3MBTL3, ADARB1, SLC8B1, RNF169, SLC25A44, CIDEB, RFX5, TNFRSF11B, GNL3L, PTPN9, PTCH1, GPATCH1, HEATR3, ECE1, ZNF77, DUSP1, SLCO3A1, GJB6, USP28, RRM2, FGFBP1

Column: pcbi.1010761.s009.xlsx-Epi_GEMs-V4060
Genes (45): CFB, ZNF880, CACNA2D4, ITGA6, CCNT1, LIMK1, ZMAT3, ULK4, LINS1, YPEL2, RASSF4, PRRC2B, ARHGEF40, GIMAP7, NPW, KLHDC10, TADA2B, BTN3A1, GREM1, CDK5RAP1, GALC, NBR1, ATF5, COG8, SBF1, ZNF407, ZNF319, LRP2BP, TPRG1, CNTRL, CA2, PIEZO1, JMY, INO80D, CPNE7, MAP3K11, ANKRD22, RHOQ, SENP7, CES1, CRTC3, CEP162, C5AR2, CMC1, TSPAN5

Column: pcbi.1010761.s009.xlsx-Epi_GEMs-V4061
Genes (40): FHOD1, GTF2B, MT1F, SYNPO2, SEMA3B, MTMR9, BCLAF3, TMEM65, NCOA6, SENP1, EXOC4, ZSCAN5A, TARS3, TUBGCP4, BATF, ZNF248, CCDC3, RPS6KB1, PRR14L, TRAF1, FAM53C, LPL, MEPCE, TMEM100, HDDC3, FBXO42, ARL17A, CSTF2T, MRGPRF, TUBA1B, TMPRSS11D, ADAM12, TTC38, CA5B, CPSF2, SFR1, EEIG1, WFDC2, STK26, RBM26

Column: pcbi.1010761.s009.xlsx-Epi_GEMs-V4062
Genes (42): CCDC191, ATF3, SLC25A53, CNOT4, SLC16A6, TK2, TRIM39, ITGA2, SCX, VPS8, ZC3H8, ZNF707, SYT11, CLEC4D, ABCD4, GALNT2, AP5Z1, SFSWAP, DENND2D, RNF135, TMF1, ZEB1, H1-3, NPC1, AEBP1, TRAF6, AKAP10, BCL11A, MCPH1, RP2, ZNF816, METTL4, DLG4, TNFSF10, APOE, PTPN22, ARK2N, CREBBP, C19orf38, CSNK2A2, NEDD9, ACAT1

Column: pcbi.1010761.s009.xlsx-Epi_GEMs-V4063
Genes (48): SNAPC1, PLIN2, MPP7, SLC8B1, ACVRL1, MX2, FBXO3, HUS1B, CLEC7A, ITPRIP, ZNF792, PATZ1, SHC1, BMPR2, MCM7, FBXL4, DFFB, USP9X, AP1G2, TAPT1, SIRT1, AMTN, SUPT20H, GRAP2, LIM2, JUNB, ABCC10, PIEZO1, ARHGEF9, ZNF382, TAGAP, ITM2C, CCDC144A, MTMR1, PLXNC1, EDRF1, ST6GALNAC6, PIBF1, IRAK1, REC8, SIRPA, PPP1R10, OGFRL1, KLF12, MEPCE, PLEKHO2, TOR1AIP1, CCPG1

Column: pcbi.1010761.s009.xlsx-Epi_GEMs-V4064
Genes (41): PSCA, COG2, ESF1, ZC3H12D, HES4, ZNF484, FBLN2, TTC13, CDC14A, MED26, INTS1, NCOA3, TSPYL4, GNG4, PIK3CD, TRAF5, TMPRSS2, CHIC1, ESM1, SLC17A5, ZNF784, FAM76A, CXorf38, UBE2Q1, ULK4, DCP1B, AQP3, ZNF684, ACP6, ELMO2, FCRL3, PRR5L, MAN1C1, JAG1, TRIQK, TMCC3, PEX6, SRGAP2C, ZNF540, S100P, BPGM

Column: pcbi.1010761.s009.xlsx-Epi_GEMs-V4065
Genes (44): ZNF780A, PGAP3, PPP1R3B, FAM8A1, ZCWPW1, BCOR, PHC2, LFNG, KANK3, CCNK, DHFR2, MGST1, GPATCH1, GNAO1, KRT14, BCL2, C19orf33, GAB1, GHRL, SMIM1, AEBP1, OTUD5, PCYT1A, GRAP2, ZNF282, UBR2, ING3, HYPK, GSAP, DYRK1B, RADX, CCL21, TYMP, GALNT2, KRT15, WASHC4, ZBED6, CARD11, GZMH, POU2F2, MYADM, PADI2, ORAI2, TMEM62

Column: pcbi.1010761.s009.xlsx-Epi_GEMs-V4066
Genes (49): CDS2, CRCP, SSBP2, N4BP1, SNCG, IFI44L, COL17A1, NR5A2, TRAFD1, HERC3, A2M, PDK3, RBSN, CACNB1, RAB37, ZFP14, CPA3, ZCCHC3, MMRN2, DPYSL2, STARD4, PHAF1, CDHR3, PDPN, LIF, FGR, OSGEPL1, GATA2, NAAA, TRIM11, NCCRP1, UNC119, LRRC32, DGCR6, BORCS6, P4HTM, LDLRAP1, SOCS1, ALOX5AP, FYCO1, PCIF1, ZNF432, RAD9A, SNX14, AKAP7, NUDT7, LOXL2, SMG5, MRPL53

Column: pcbi.1010761.s009.xlsx-Epi_GEMs-V4067
Genes (42): HEPHL1, KLF2, ZNF510, IL32, UBXN11, RAB27B, SERTAD2, LAMA4, AKR1C1, PPP6R3, ADM, NATD1, ZNF148, MAP2K7, ACAD8, PLEK, KIF2A, ZBTB20, PSPC1, FCHSD1, MYO5A, IL23A, CRTC1, OLFM2, PGAP3, DUSP18, DTX3L, SPON1, NBPF12, DIO2, SLC8B1, SOX18, CIC, BBIP1, AJM1, TCF20, RTKN2, ERCC5, AP5B1, HELLS, MARK2, PRKAB2

Column: pcbi.1010761.s009.xlsx-Epi_GEMs-V4068
Genes (40): ANXA3, CDKN1C, NPIPB5, KRT80, DCAKD, RESF1, CENPV, PXYLP1, ST3GAL5, ZC3H12D, TOB1, NUDCD3, ATR, ZNF552, UBR2, TUBA1B, LILRB3, ZMYM3, CHD1L, TMCO6, RBM10, SLAIN1, SIPA1L1, PPP1R15B, MTRFR, SH2D3C, EZH1, CIART, ZNF814, ACOX1, PPP1R14A, OBI1, DIS3L2, ZNF770, ST8SIA4, ZSWIM1, ZNF362, NBEAL2, DGKH, KCNQ1

Column: pcbi.1010761.s009.xlsx-Epi_GEMs-V4069
Genes (42): GCLC, TMEM170A, CPEB4, DENND5A, DDX39B, DCAKD, CTDSPL2, ZNF76, TNC, MMGT1, RANBP10, SESTD1, CWC22, ZNF891, BCKDHA, CCDC186, UBXN7, DEPP1, SORD, TBC1D2B, CAV2, TIGD1, PGBD2, ANKRD13A, CPNE8, HOOK3, TUT7, IGF2, LMTK3, CXCL2, ZNF778, KDM6B, ASNSD1, AP4B1, EXOC3, CDS2, ATP5MGL, ATP10A, SESN1, SYNM, ZNF554, SHTN1

Column: pcbi.1010761.s009.xlsx-Epi_GEMs-V4070
Genes (46): POLK, RGS14, MBD5, CCDC97, TRABD2A, SFRP1, COQ7, LRRC17, ADCK1, BMAL1, AZI2, MED17, LRRC8C, ZNF296, GTPBP10, RAB11FIP4, MICAL2, ASCL2, CCR4, HSPB8, ZNF862, TAS2R4, GOLPH3, DIP2A, KDR, ATXN2L, ETS2, ZNF682, KLF10, LRRC14, ERRFI1, ESAM, YY1AP1, KLK8, PIGB, PRKACB, BGN, KIF13B, BCL2, RLN1, CDKAL1, POC1B, RP9, PCED1A, PLK1, ACER3

Column: pcbi.1010761.s009.xlsx-Epi_GEMs-V4071
Genes (42): PECR, PRH1, DHX57, TCAP, RCN3, ALDH5A1, IL1B, ZNF526, PYHIN1, TBX21, HTRA1, CDC42EP3, GSE1, TBK1, CDK12, SPAST, CD5, USP32, E2F3, HEXIM1, MCM3AP, KMT2C, KDM2B, MED16, RBMXL1, MAVS, ZNF644, SS18L1, PTAFR, SGSM3, ZNF561, TGFBR3, ZNF83, FRMD3, PHF8, ZMYM6, ARID3A, MYD88, TUBA1C, GAB1, FHIT, GMIP

Column: pcbi.1010761.s009.xlsx-Epi_GEMs-V4072
Genes (45): PDK1, DENND3, POLR2M, ST3GAL2, XCL1, ZNF480, ADGRF5, TYMS, NKAPD1, PHKG2, POLG2, ZNF787, SAMD10, ANKRD17, DNAJC5, USP12, FCF1, ZNF688, LYRM9, ADGRG1, MGA, ZDHHC17, JMY, ANKRD27, CAPN7, ATP11A, CAVIN1, H2BC15, NAP1L5, ZNF184, ZBTB40, TOP3B, SUSD6, GAS6, ZNF862, TRIP12, USP35, LEAP2, ALPK1, EDN1, MTREX, CEP350, NEMP2, ZBTB33, RP2

Column: pcbi.1010761.s009.xlsx-Epi_GEMs-V4073
Genes (44): SLC4A8, FAM169A, ACER3, SCPEP1, SNX18, EDRF1, PKIG, KLRD1, RGP1, CCDC9, LYZ, TMEM127, TRIB3, ENHO, YTHDF1, OSBPL11, WDR89, IL6, ANKRD22, PURA, AARSD1, ZNF891, XYLT2, GJB6, FOSB, CDKN2A, BACH1, AGPAT3, DUSP5, EPB41, EXOSC6, RPAP1, SFN, ELK4, SPARC, ZNF74, SRD5A3, THADA, NUP50, GPR171, QPCT, KIAA0586, HELQ, ARHGEF11
